Paper: PMC7603706
Gene lists read by software from the paper's tables and supplementary files (Rummagene). Names were converted to human gene symbols, whatever the organism studied; row order is not kept.

Column: 40779_2020_Article_284.nxml--Genes
Caption: to that of the internal control (GAPDH). The primer sequences are listed in Table **1**  Primer lists for RT-qPCRTHY1CTGFCOL1A1TUJ1MAP2NURR1THGAPDH
Genes (7): GAPDH, CCN2, THY1, TH, COL1A1, NR4A2, MAP2
